Source: Rummagene, which extracts columns of genes from supplementary tables. Genes are given as human symbols even where the study used another organism, and not in the table's order.

Genes (32): SRM, SAT1, DLD, MAT1A, MTHFD1, SLC25A12, ASNS, GATM, GLS, MTR, GLS2, SHMT2, GOT2, CTH, ME1, MDH2, KYAT3, MAOB, ARG2, MDH1, FH, CHDH, SMOX, ASL, BHMT2, SHMT1, GSS, AHCY, ODC1, ALDH1A1, ASS1, OAT
Column: pmed.1003012.s005.docx-0-Gene
Caption: after Bonferroni correction with an asterisk. We report ancillary analyses within the CB in **S4 Table**  Role and clinical significance of genes differentially expressed in AD compared to CN.aCompiled from open source references, including GeneCards (genecards.org) and Wikipedia (wikipedia.org). Note: gene expression significance was calculated in the hippocampus and ERC regions; genes represented in the table were significantly different between AD and CN individuals in at least one of the two regions. AD, Alzheimer disease; CN, control; ERC, entorhinal cortex.(DOCX)  Click here for additional data file

Paper: PMC6980402
